Source: Rummagene, which extracts columns of genes from supplementary tables. Genes are given as human symbols even where the study used another organism, and not in the table's order.

Genes (21): SERPINB2, NR4A2, BAIAP2, ZNF426, COPA, NUP214, RNF5, LIF, DUSP4, IFNA6, FOS, FN1, GADD45B, SLC30A1, EGR1, GSDMD, SIK1, PTPRO, RHOB, AKAP12, FUT2
Column: mbrc-14-59.nxml-Table_1-Gene_symbol; mbrc-14-59.nxml-Table_2-Gene_symbol

Paper: PMC11624608
